Paper: PMC10590441
Source: Rummagene, which extracts columns of genes from supplementary tables. Genes are given as human symbols even where the study used another organism, and not in the table's order.

Column: 41420_2023_1688_MOESM1_ESM.docx-2-Gene_name
Caption: increased VAX2 expression was significantly associated with differentiation (P = 0.03), AJCC T stage (T**1**)  Supplementary Tables
Genes (53): IKZF4, NUP155, TMPPE, PIGG, HADHA, DOCK1, AGL, ANKAR, PTPDC1, ZW10, RAD21, CHD3, SRRT, MIB2, MARS1, SMC3, TSSK6, PFKP, IL4R, POLDIP3, PPIG, ZNF142, EPC1, CEP95, AGO4, SIGLEC16, TBC1D8B, TBL1X, AARS2, MARCHF9, AMOT, TSNAX, GRM1, QARS1, ACTG1, UACA, SUPT5H, TUBA8, ERCC6L2, F11, PDS5B, ADCY10, SCN5A, RP1L1, MTHFD1L, TRMT10C, TTLL3, USO1, DPEP1, CERK, SEC23A, PLEC, TUBB4A
